Paper: PMC6154322
Gene lists read by software from the paper's tables and supplementary files (Rummagene). Names were converted to human gene symbols, whatever the organism studied; row order is not kept.

Column: molecules-22-00597.nxml--Fraction
Caption: fractions by column chromatography on silica. Representative fractions were subjected to bioassay against Tbr (**Table 2**)  In vitro and cytotoxic activity (IC50 values in µg/mL) of selected fractions of the DCM extract from V. lasiopus. For positive controls, see Table 1F1F3F5F7F8F9F11F12
Genes (7): F12, F8, F7, F11, F9, F3, F5
